Source: Rummagene, which extracts columns of genes from supplementary tables. Genes are given as human symbols even where the study used another organism, and not in the table's order.

Genes (30): ARFIP1, ARPP19, BLCAP, CDK13, CDK6, CNKSR2, CPD, DCP1A, DHDDS, ENTPD4, FUS, GPBP1, HELZ, KITLG, MLLT3, MTDH, NUFIP2, NXT2, PCDHA10, PCDHA13, PCDHA5, PCDHA6, PCDHA8, PCDHAC1, PCDHAC2, RAI2, RIT1, SDHD, TFAP2B, ZNF281
Column: 12872_2024_Article_3966.nxml-Table_3-SH2B3

Genes (30): BRWD3, CYLD, DAB2, DLX1, EOGT, ESRRG, ETV1, GNAI1, GNS, GSPT1, HSPA4, IGF2BP3, KLF13, LMO3, NPAS2, NRP1, PBX1, PBX3, PCDH19, PCDHA1, PCDHA12, PCDHA2, PCDHA3, PCDHA4, PCDHA7, RASA1, RNF185, SGCB, TMEM64, TRIAP1
Column: 12872_2024_Article_3966.nxml-Table_3-PCDHA11

Genes (29): AGFG1, AGPS, ARMCX2, ATL3, BMPR1A, CDH2, COPS2, DTNA, FHIP2A, FLRT3, GTPBP2, GXYLT1, IDE, KCNS3, KLHL36, LRP6, MAPK8IP3, MXI1, NAP1L5, PCDHA9, PFKM, RAB18, SATB2, SEMA3A, SOBP, TMEM123, TSC1, VDAC1, ZNF652
Column: 12872_2024_Article_3966.nxml-Table_3-TUSC3

Genes (30): AP3M1, ARFGEF2, BANP, BMI1, DMD, ELAPOR1, ETFA, EXO1, FAM117B, HLCS, HNRNPF, IRF6, KLHL15, NCAPD3, NRK, PHC1, PRPS1, PTEN, RAB3GAP2, RAD51, RAP1A, RGS9BP, RPL15, SIN3A, SLC10A3, SOX4, STARD4, STAT4, SYNGR2, TPD52L2
Column: 12872_2024_Article_3966.nxml-Table_3-HSPH1

Genes (30): CELSR3, CHIC1, DAZAP1, DESI2, E2F1, EIF2B1, EIF3J, FANCF, HOXA10, INO80D, LOXL3, MAK16, MAP1LC3B, MN1, NFIA, POLR1C, PPP2R2C, PRKAG2, PSMF1, RAB11A, RRP1B, SERINC3, SLC6A8, TPM3, TSC22D4, UBE2Z, ULK1, XIAP, YIPF6, ZNF516
Column: 12872_2024_Article_3966.nxml-Table_3-CKAP5

Genes (30): AKT3, ALKBH5, ANKH, ATRX, AZIN1, CISD2, CRKL, DAG1, DR1, ENPEP, FBXO28, GLIS3, GOLGA3, HERPUD1, MITF, PALM2AKAP2, PCSK1, PCSK6, PDS5A, POPDC1, PTPRB, SMG7, SORCS1, STAG2, TIMM8B, VIM, WLS, ZBTB10, ZFP91, ZIC3
Column: 12872_2024_Article_3966.nxml-Table_3-ZC3H12C

Genes (30): ACVR2B, ADAM10, ANKRD52, CLCN5, CREB3L2, CREBRF, CYRIB, DENND5B, DNAJA2, DNAJC3, FKBP5, FOXM1, HIC2, KDSR, MAPK1, MIER1, MIER3, MSI2, NR3C1, PIK3R1, RANBP2, RUNX1T1, SCN1A, SF3B3, SLC10A7, THUMPD3, TMEM106B, TNKS2, TPD52, VLDLR
Column: 12872_2024_Article_3966.nxml-Table_3-RAPGEFL1

Paper: PMC11181643
